Paper: PMC8491098
Source: Rummagene, which extracts columns of genes from supplementary tables. Genes are given as human symbols even where the study used another organism, and not in the table's order.

Column: NIHMS1742915-supplement-2.xlsx-Serine_deprivation_induced-Table_S1A_Genes_that_are_induced_by_serine_deprivation_Related_to_Figure_3
Caption: deprivation induced expression of 609 genes while downregulating expression of 454 genes (Figure S3A; **Table S1**)
Genes (518): AARS1 ABCA1 ABCA4 ABCG1 ACTR3B ADHFE1 ADPRM ADTRP AFF3 AHR AKNA ALDH1A3 ALDH1L2 ALOX12 AMIGO2 AMZ1 ANKRD31 ANKUB1 ANO3 AP1AR APLP1 APOL3 APOL6 AQP3 ARAP2 AREG ARHGEF2 ARHGEF35 ARL9 ARMC3 ARNT2 ARRDC4 ARSG ASB14 ASNS ATAD1 ATAD3C ATF3 ATF4 ATF6 ATG16L2 ATP2B1 ATP6V0D2 B3GNT7 B9D1 BATF3 BEST1 BEX2 BEX4 BLOC1S2 BLTP3A BMP3 BMP6 BORCS5 BTF3L4 BUD31 CABYR CALCOCO1 CALCRL CAMK1D CARF CARS1 CBS CCDC159 CCDC169 CCDC174 CCDC50 CCDC59 CCDC71L CCL20 CCN4 CCNB1IP1 CCNO CCPG1 CD55 CD80 CDADC1 CDC42EP1 CDH1 CDK7 CEBPB CEBPG CEP120 CEP83 CFAP263 CFAP57 CGB7 CHAC1 CHIC2 CHMP4C CIITA CIRBP CLDN1 CLEC2D CLIC3 CLIP4 CLYBL CMKLR2 CNBP CNKSR1 CNR2 CNTNAP3B CPLANE2 CSF2 CSRP1 CTC1 CTF1 CTH CXCL8 CYLD CYP3A5 DDA1 DDI2 DDIT3 DDIT4 DDR2 DDX10 DDX21 DDX43 DDX59 DENND2D DEPDC5 DHRS12 DKK1 DLC1 DNAAF4 DNAH12 DNAI7 DNAJC24 DNER DOCK2 DOP1B DPH6 DUS3L DUSP12 DUSP28 DUSP5 DUSP8 ECM2 EFNA5 EGFR EGR2 EIF1B EIF2S2 EIF4EBP1 ELAC1 ELAPOR1 ENG EPM2A ERCC4 ERRFI1 ESR1 ETS1 ETV5 EVC FAM107B FAM110B FAM167A FAM234A FAM24B FAM86B1 FBLIM1 FBXL13 FBXO31 FBXO4 FGD6 FHL2 FKBP9 FMC1-LUC7L2 FOXD1 FRAT1 FRG1 FSTL4 FUT1 FYN G0S2 GADD45A GARS1 GATA6 GBP4 GCNT7 GDF15 GDF9 GEMIN2 GFOD1 GKAP1 GLB1L GLIPR1 GLIPR1L2 GMIP GNAO1 GNPNAT1 GORAB GOT1 GPCPD1 GPHRA GPR37L1 GPSM3 GPT2 GRB10 GRIN3A GTF2H3 GTF2IRD2B GTPBP2 GUCA1B H6PD HDAC9 HECW2 HERPUD1 HESX1 HHIP HLF HOXA3 HOXB9 HSBP1L1 HSPA9 HSPBAP1 IARS1 IBA57 ICA1L IDNK IFRD1 IGF2BP3 IGSF10 IL17D IL17RE IL1B IMMP2L INSR INSYN2B IQCN IRF9 ITGA2B ITGB3 ITGB7 JAM2 JDP2 JMJD1C KBTBD8 KCNG1 KCNJ15 KCNN1 KDM7A KDSR KGD4 KIAA0753 KMO KRT34 KRTAP2-3 LACC1 LAMB3 LAMC3 LARP6 LCA5L LEKR1 LETM2 LHFPL5 LIF LILRB3 LIMA1 LINGO2 LONRF1 LRATD2 LRGUK LRRC2 LSMEM1 LURAP1L LY96 LYRM9 MAMSTR MCUB MEI1 METTL1 MICAL2 MID1IP1 MIP MKX MMP3 MOCOS MRPL15 MRPL30 MT1E MT1X MT2A MTHFD1L MTHFD2 MXD1 MYC MYH7B MYL5 MYOM1 NALF1 NAMPT NARS1 NCKAP5 NDUFAF4 NEDD4 NFATC2 NFKB2 NGF NHLRC1 NIPAL4 NLRP10 NR1D2 NRIP2 NSMAF NT5C3A NUPR1 NUTM2D OFD1 OGT OMG OPLAH OSBPL6 OSCP1 OTUD1 OVGP1 PARD6A PAWR PCDHGB6 PCED1B PCK2 PDCD1LG2 PDCD4 PDE4D PET117 PHACTR1 PHGDH PHLDB2 PID1 PIGZ PLEKHG6 PODXL POLR3C POMT2 POMZP3 POU5F2 PPFIBP2 PPP1R15A PPP1R21 PRDM9 PRELID3A PRICKLE1 PRNP PSAT1 PSMG4 PSPH PTGS2 PTPRB PTPRC PTX3 PXK PYROXD1 RAB32 RAB39B RAB3GAP1 RAET1G RASL11B RASSF9 RBM18 RBM20 RELB RGS7BP RHBG RHD RIOK3 RND3 RNF125 RPP38 RPS6KA2 RPS6KA5 RRP12 RRP15 RSAD2 RSL24D1 RSPH3 RTL9 S1PR1 SACK1F SARS1 SARS2 SAT1 SBSN SCG5 SCN3A SDAD1 SECISBP2 SELL SERPINE1 SESN2 SH2D6 SH3KBP1 SH3YL1 SHISA2 SINHCAF SLC10A5 SLC14A1 SLC16A6 SLC1A4 SLC1A5 SLC22A1 SLC22A15 SLC30A1 SLC35F3 SLC38A1 SLC3A2 SLC43A1 SLC45A1 SLC5A5 SLC6A15 SLC6A9 SLC7A1 SLC7A11 SLC7A5 SLC9A4 SLC9B2 SLC9C1 SLFN5 SLITRK6 SMAD1 SMOX SP2 SPATA24 SPATA25 SPATA6L SPIRE1 SPOCD1 STC2 STK32A SULT1C2 SYNGAP1 SYP TAF4B TARS1 TAS2R4 TATDN1 TATDN3 TBC1D10C TCEANC TECPR1 TEF TFAP2A TFB2M THBS3 THG1L THNSL2 THOC5 TLCD2 TLL1 TMEM106A TMEM139 TMEM145 TMEM163 TMEM231 TMEM8B TNFAIP2 TNFSF15 TRIB3 TRIM39 TSC22D3 TSEN15 TSPAN2 TSSK6 TTC19 TTC23L TTC32 TTC34 TTPAL TUBA3D TUBE1 UAP1 UBALD2 UNC13A UPP1 USHBP1 UTP25 VEGFA VMAC VPS36 WARS1 WDFY2 WDR35 WDR43 WDR45 WDR48 WDR73 XBP1 XPOT YARS1 YJEFN3 ZACN ZBTB35 ZBTB37 ZBTB38 ZC3H8 ZDHHC24 ZFP69B ZFYVE28 ZMAT4 ZNF165 ZNF213 ZNF227 ZNF236 ZNF239 ZNF25 ZNF33B ZNF350 ZNF362 ZNF419 ZNF449 ZNF485 ZNF610 ZNF682 ZNF697 ZNF773 ZNF783 ZSCAN21 ZSCAN23

Column: NIHMS1742915-supplement-2.xlsx-Serine_deprivation_induced-Unnamed_1
Caption: deprivation induced expression of 609 genes while downregulating expression of 454 genes (Figure S3A; **Table S1**)
Genes (524): AARS1 ABCA1 ABCA4 ABCG1 ACTR3B ADHFE1 ADPRM ADTRP AFF3 AHR AKNA ALDH1A3 ALDH1L2 ALOX12 AMIGO2 AMZ1 ANKRD31 ANKUB1 ANO3 AP1AR APLP1 APOL3 APOL6 AQP3 ARAP2 AREG ARHGEF2 ARHGEF35 ARL9 ARMC3 ARNT2 ARRDC4 ARSG ASB14 ASNS ATAD1 ATAD3C ATF3 ATF4 ATF6 ATG16L2 ATP2B1 ATP6V0D2 B3GNT7 B9D1 BATF3 BEST1 BEX2 BEX4 BLOC1S2 BLTP3A BMP3 BMP6 BORCS5 BTF3L4 BUD31 CABYR CALCOCO1 CALCRL CAMK1D CARF CARS1 CBS CCDC159 CCDC169 CCDC174 CCDC50 CCDC59 CCDC71L CCL20 CCN4 CCNB1IP1 CCNO CCPG1 CD55 CD80 CDADC1 CDC42EP1 CDH1 CDK7 CEBPB CEBPG CEP120 CEP83 CFAP263 CFAP57 CGB7 CHAC1 CHIC2 CHMP4C CIITA CIRBP CLDN1 CLEC2D CLIC3 CLIP4 CLYBL CMKLR2 CNBP CNKSR1 CNR2 CNTNAP3B CPLANE2 CSF2 CSRP1 CTC1 CTF1 CTH CXCL8 CYLD CYP3A5 DDA1 DDI2 DDIT3 DDIT4 DDR2 DDX10 DDX21 DDX43 DDX59 DENND2D DEPDC5 DHRS12 DKK1 DLC1 DNAAF4 DNAH12 DNAI7 DNAJC24 DNER DOCK2 DOP1B DPH6 DUS3L DUSP12 DUSP28 DUSP5 DUSP8 ECM2 EFNA5 EGFR EGR2 EIF1B EIF2S2 EIF4EBP1 ELAC1 ELAPOR1 ENG EPM2A ERCC4 ERRFI1 ESR1 ETS1 ETV5 EVC FAM107B FAM110B FAM167A FAM234A FAM24B FAM86B1 FBLIM1 FBXL13 FBXO31 FBXO4 FGD6 FHL2 FKBP9 FOXD1 FRAT1 FRG1 FSTL4 FUT1 FYN G0S2 GADD45A GATA6 GBP4 GCNT7 GDF15 GDF9 GEMIN2 GFOD1 GKAP1 GLB1L GLIPR1 GLIPR1L2 GMIP GNAO1 GNPNAT1 GORAB GOT1 GPCPD1 GPHRA GPR37L1 GPSM3 GPT2 GRB10 GRIN3A GTF2H3 GTF2IRD2B GTPBP2 GUCA1B H6PD HDAC9 HECW2 HERPUD1 HESX1 HHIP HLF HOXA3 HOXB9 HSBP1L1 HSPA9 HSPBAP1 IARS1 IBA57 ICA1L IDNK IFRD1 IGF2BP3 IGSF10 IL17D IL17RE IL1B IMMP2L INSR INSYN2B IQCN IRF9 ITGA2B ITGB3 ITGB7 JAM2 JDP2 JMJD1C KBTBD8 KCNG1 KCNJ15 KCNN1 KDM7A KDSR KGD4 KIAA0753 KMO KRT222 KRT34 KRTAP2-3 LACC1 LAMB3 LAMC3 LARP6 LCA5L LEKR1 LENG9 LETM2 LHFPL5 LIF LILRB3 LIMA1 LINGO2 LONRF1 LRATD2 LRGUK LRRC2 LSMEM1 LUC7L2 LURAP1L LY96 LYRM9 MAMSTR MAP1LC3B2 MCUB MEI1 METTL1 MICAL2 MID1IP1 MIP MKX MMP3 MOCOS MRPL15 MRPL30 MT1E MT1X MT2A MTCL3 MTHFD1L MTHFD2 MXD1 MYC MYH7B MYL5 MYOM1 NALF1 NAMPT NARS1 NCKAP5 NDUFAF4 NEDD4 NFATC2 NFKB2 NGF NHLRC1 NIPAL4 NLRP10 NPIPA7 NR1D2 NRIP2 NSMAF NT5C3A NUPR1 NUTM2D OFD1 OGT OMG OPLAH OSBPL6 OSCP1 OTUD1 OVGP1 PARD6A PAWR PCDHGB6 PCED1B PCK2 PDCD1LG2 PDCD4 PDE4D PET117 PHACTR1 PHGDH PHLDB2 PID1 PIGZ PLEKHG6 PODXL POLR3C POMT2 POMZP3 POU5F2 PPFIBP2 PPP1R15A PPP1R21 PRDM9 PRELID3A PRICKLE1 PRNP PSAT1 PSMG4 PSPH PTGS2 PTPRB PTPRC PTX3 PXK PYROXD1 RAB32 RAB39B RAB3GAP1 RAET1G RASL11B RASSF9 RBM18 RBM20 RELB RGS7BP RHBG RHD RIOK3 RND3 RNF125 RPP38 RPS6KA2 RPS6KA5 RRP12 RRP15 RSAD2 RSL24D1 RSPH3 RTL9 S1PR1 SACK1F SARS2 SAT1 SBSN SCG5 SCN3A SDAD1 SECISBP2 SELL SERPINE1 SESN2 SH2D6 SH3KBP1 SH3YL1 SHISA2 SINHCAF SLC10A5 SLC14A1 SLC16A6 SLC1A4 SLC1A5 SLC22A1 SLC22A15 SLC30A1 SLC35F3 SLC38A1 SLC3A2 SLC43A1 SLC45A1 SLC5A5 SLC6A15 SLC6A9 SLC7A1 SLC7A11 SLC7A5 SLC9A4 SLC9B2 SLC9C1 SLFN5 SLITRK6 SMAD1 SMOX SP2 SPATA24 SPATA25 SPATA6L SPDYE6 SPIRE1 SPOCD1 STC2 STK32A SULT1C2 SYNGAP1 SYP TAF4B TARS1 TAS2R4 TATDN1 TATDN3 TBC1D10C TCEANC TECPR1 TEF TFAP2A TFB2M THBS3 THG1L THNSL2 THOC5 TLCD2 TLL1 TMEM106A TMEM139 TMEM145 TMEM163 TMEM231 TMEM8B TNFAIP2 TNFSF15 TRIB3 TRIM39 TSC22D3 TSEN15 TSPAN2 TSSK6 TTC19 TTC23L TTC32 TTC34 TTPAL TUBA3D TUBE1 TXNIP UAP1 UBALD2 UNC13A UPP1 UQCR11 USHBP1 UTP25 VEGFA VMAC VPS36 WARS1 WDFY2 WDR35 WDR43 WDR45 WDR48 WDR73 XBP1 XPOT YARS1 YJEFN3 ZACN ZBTB35 ZBTB37 ZBTB38 ZC3H8 ZDHHC24 ZFP69B ZFYVE28 ZMAT4 ZNF165 ZNF213 ZNF227 ZNF236 ZNF239 ZNF25 ZNF33B ZNF350 ZNF362 ZNF419 ZNF449 ZNF485 ZNF610 ZNF682 ZNF697 ZNF773 ZNF783 ZSCAN21 ZSCAN23

Column: NIHMS1742915-supplement-2.xlsx-Serine_deprivation_repressed-Table_S1B_Genes_repressed_by_serine_deprivation_Related_to_Figure_3
Caption: deprivation induced expression of 609 genes while downregulating expression of 454 genes (Figure S3A; **Table S1**)
Genes (397): ABCB9 ABHD15 ABHD3 ACAP3 ACER2 ADAM11 ADAMTS15 ADAMTSL5 ADAP1 ADGRE2 AHSA1 AKR7L ALKBH4 AMIGO3 ANK1 ANKLE1 ANKRD10 ANKRD13D ANKRD23 ANKRD30BL ANKRD33B ANKRD61 AP1S3 APAF1 APOBEC3F APOL2 ARHGAP33 ARHGAP4 ARHGAP44 ARHGEF37 ATAD5 ATG16L1 ATP2A3 ATP2C2 ATP6V0A4 ATP7B B3GALT1 B4GALNT1 B4GALT6 BAAT BACH2 BAG3 BBS9 BCL9L BLID BNIP3 BRDT BRINP2 BRWD3 BST1 BTN3A2 CACFD1 CACNB3 CACNG7 CAMSAP3 CARD10 CBL CBX2 CCDC142 CCDC40 CCDC78 CCDC88B CCIN CCN6 CDC25A CDK2AP2 CDK5R1 CDT1 CENPI CEP295NL CFAP44 CHDH CHRNB1 CLDN4 CLK3 CMTM1 COL17A1 COQ8B CPOX CRTC3 CTRC CTSK CXADR CYB5R2 CYP1A2 CYP27B1 CYP2E1 DAAM2 DHCR24 DHRS9 DIPK1A DIXDC1 DMBT1 DNAJA1 DNAJA4 DNALI1 DOC2A DRP2 EFNA3 EFNB1 ELOVL6 ENGASE ENO2 ENO4 EPHB3 EVPL EXD3 EXTL1 FABP3 FAM110C FAM111B FAM124A FAM131B FAM217B FAM222A FAM78A FASN FBXL16 FEZ1 FGD3 FGF11 FGF7 FGFR2 FHDC1 FLRT3 GAB1 GCNT1 GK3 GLB1L2 GNB1L GOLGA3 GPC4 GPR75 GPR83 GPRIN1 GPRIN2 GRPR GRTP1 GTSE1 GUCY1A1 GUCY1B1 GYS1 H2BW2 HAS3 HDX HFE HIC2 HLA-DMA HMCN1 HNF1A HOXA13 HOXA5 HOXB13 HOXB5 HOXC11 HOXC13 HOXC9 HRCT1 HS6ST1 HSP90AA1 HSPA12A HSPA1A HSPA1B HSPA8 HSPH1 HUS1B IDI1 IFFO1 IL22RA1 INAFM1 INPP5J INSIG2 INTS8 ITGA10 JAG2 JAK3 JAKMIP1 JCAD JMJD6 KCNAB2 KCNAB3 KCNC3 KCNJ8 KIAA0825 KIF26A KLHDC8B KLRD1 LCAT LDHD LDLR LIMS2 LIN28A LMAN2L LPAR4 LPCAT1 LRP1 LRRC20 LRRC9 LYPD3 LZTS2 MAGI3 MAML3 MAP1A MAP2K6 MAP3K12 MAP6D1 MBOAT7 MDC1 MEX3B MGAT2 MGAT4A MIEF2 MLC1 MMP17 MNMIP1 MOB3A MOB3C MPP2 MPZL2 MRI1 MROH6 MVD MYB MYORG NAALAD2 NANOS1 NAP1L2 NBEA NBEAL2 NES NEURL1B NFIC NHERF1 NHSL3 NICN1 NPFF NRG2 NUDT8 NYAP1 OLFML2B ONECUT2 OPA3 OPN3 P2RX5 PAG1 PALM PALM3 PAMR1 PAOX PCDH18 PCDHA13 PCDHB4 PCDHGC5 PDE4C PDGFRL PDS5B PDZD4 PEG10 PFKFB4 PGF PHF13 PI15 PIK3C2B PIP5K1C PITPNM3 PLCXD3 PLEKHA2 PLEKHG4B PLXND1 POFUT4 PPFIA4 PPM1K PPP1R36 PPP1R3F PPP2R1B PRAME PRDM11 PRICKLE2 PROB1 PROCA1 PROM2 PRRG2 PRSS53 PRXL2B PSG7 PTPN5 PURG QRICH2 RAB20 RAB3A RAD9B RAPGEF4 RASGRP4 RASSF2 RASSF7 RDH5 RECQL4 REEP1 REP15 RGS5 RGS6 RHOU RIMKLA RNASEL RNF122 RNF150 RPE65 RRAD RTBDN RTN4R RUNX3 RUSC1 RYR2 S1PR3 S1PR5 SACK1A SCD5 SCG2 SDF2L1 SEC16A SEMA6A SERTAD1 SFMBT2 SFN SIRT4 SIX2 SIX5 SKIDA1 SKP2 SLC17A5 SLC25A34 SLC26A6 SLC39A10 SLC3A1 SLC46A3 SLC4A4 SLC5A3 SLCO1B3-SLCO1B7 SLF1 SNPH SORBS1 SP6 SPATA2L SPIRE2 SPR SPTBN4 ST3GAL2 ST8SIA1 STAC STOX2 STXBP4 SUFU SULT1A1 SWI5 SYN2 SYNE4 SYT15 SYTL4 TAF4 TCAF2 TENT5C TERB1 TGM1 TIGD3 TM2D2 TMC5 TMEM169 TMEM74B TMEM81 TMEM86B TMEM97 TMPRSS9 TNNI3 TOGARAM2 TRMT9B TSC22D4 TSLIG3A TSPEAR TTYH2 TXLNB VASH1 VWA5B2 WBP2NL WDR49 ZBED2 ZBTB42 ZBTB45 ZBTB48 ZC3HAV1 ZDHHC14 ZNF100 ZNF138 ZNF341 ZNF395 ZNF493 ZNF570 ZSWIM5

Column: NIHMS1742915-supplement-2.xlsx-Serine_deprivation_repressed-Unnamed_1
Caption: deprivation induced expression of 609 genes while downregulating expression of 454 genes (Figure S3A; **Table S1**)
Genes (403): ABCB9 ABHD15 ABHD3 ACAP3 ACER2 ADAM11 ADAMTS15 ADAMTSL5 ADAP1 ADGRE2 AHSA1 AKR7L ALKBH4 AMIGO3 ANK1 ANKLE1 ANKRD10 ANKRD13D ANKRD23 ANKRD30BL ANKRD33B ANKRD61 AP1S3 APAF1 APOBEC3F APOL2 ARHGAP33 ARHGAP4 ARHGAP44 ARHGEF37 ATAD5 ATG16L1 ATP2A3 ATP2C2 ATP6V0A4 ATP7B B3GALT1 B4GALNT1 B4GALT6 BAAT BACH2 BAG3 BBS9 BCL9L BLID BNIP3 BRDT BRINP2 BRWD3 BST1 BTN3A2 CACFD1 CACNB3 CACNG7 CAMSAP3 CARD10 CBL CBX2 CCDC142 CCDC40 CCDC78 CCDC88B CCIN CCN6 CDC25A CDK2AP2 CDK5R1 CDT1 CENPI CFAP44 CHDH CHRNB1 CHTF8 CLDN4 CLK3 CMTM1 COL17A1 COQ8B CPOX CRTC3 CTRC CTSK CXADR CYB5R2 CYP1A2 CYP27B1 CYP2E1 DAAM2 DHCR24 DHRS9 DIPK1A DIXDC1 DMBT1 DNAJA1 DNAJA4 DNALI1 DOC2A DRP2 EFNA3 EFNB1 ELOVL6 ENGASE ENO2 ENO4 EPHB3 EVPL EXD3 EXTL1 FABP3 FAM110C FAM111B FAM124A FAM131B FAM217B FAM222A FAM78A FASN FBXL16 FEZ1 FGD3 FGF11 FGF7 FGFR2 FHDC1 FLRT3 GAB1 GCNT1 GK3 GLB1L2 GNB1L GOLGA3 GPC4 GPR75 GPR83 GPRIN1 GPRIN2 GRPR GRTP1 GTSE1 GUCY1A1 GUCY1B1 GYS1 H2BW2 H3C6 HAS3 HDX HFE HIC2 HLA-DMA HMCN1 HNF1A HOXA13 HOXA5 HOXB13 HOXB5 HOXC11 HOXC13 HOXC9 HRCT1 HS6ST1 HSP90AA1 HSPA12A HSPA1A HSPA1B HSPA8 HSPH1 HUS1B IDI1 IFFO1 IL22RA1 INAFM1 INPP5J INSIG2 INTS8 ITGA10 JAG2 JAK3 JAKMIP1 JCAD JMJD6 KCNAB2 KCNAB3 KCNC3 KCNJ8 KIAA0825 KIF26A KLHDC8B KLRD1 LCAT LDHD LDLR LIMS2 LIN28A LMAN2L LPAR4 LPCAT1 LRP1 LRRC20 LRRC9 LYPD3 LZTS2 MAGI3 MAML3 MAP1A MAP2K6 MAP3K12 MAP6D1 MBOAT7 MDC1 MEX3B MGAT2 MGAT4A MIEF2 MLC1 MMP17 MNMIP1 MOB3A MOB3C MPP2 MPZL2 MRI1 MROH6 MVD MYB MYORG NAALAD2 NANOS1 NAP1L2 NBEA NBEAL2 NES NEURL1B NFIC NHERF1 NHSL3 NICN1 NPFF NRG2 NUDT8 NYAP1 OLFML2B ONECUT2 OPA3 OPN3 P2RX5 PAG1 PALM PALM3 PAMR1 PAOX PCDH18 PCDHA13 PCDHB4 PCDHGC5 PDE4C PDGFRL PDS5B PDZD4 PEG10 PFKFB4 PGF PHF13 PI15 PIK3C2B PIP5K1C PITPNM3 PLCXD3 PLEKHA2 PLEKHG4B PLXND1 POFUT4 PPFIA4 PPM1K PPP1R36 PPP1R3F PPP2R1B PRAME PRDM11 PRICKLE2 PRICKLE4 PROB1 PROCA1 PROM2 PRRG2 PRSS53 PRXL2B PSG7 PTPN5 PURG QRICH2 RAB20 RAB3A RAD9B RAPGEF4 RASGRP4 RASSF2 RASSF5 RASSF7 RDH5 RECQL4 REEP1 REP15 RGS5 RGS6 RHOU RIMKLA RNASEL RNF122 RNF150 RPE65 RRAD RTBDN RTN4R RUNX3 RUSC1 RYR2 S1PR3 S1PR5 SACK1A SCD5 SCG2 SDF2L1 SEC16A SEMA6A SERTAD1 SFMBT2 SFN SHPK SIRT4 SIX2 SIX5 SKIDA1 SKP2 SLC17A5 SLC25A34 SLC26A6 SLC39A10 SLC3A1 SLC46A3 SLC4A4 SLC5A3 SLF1 SNPH SORBS1 SP6 SPATA2L SPIRE2 SPR SPTBN4 ST3GAL2 ST8SIA1 STAC STOX2 STXBP4 SUFU SULT1A1 SWI5 SYN2 SYNE4 SYT15 SYTL4 TAF4 TCAF2 TENT5C TERB1 TGM1 TIGD3 TM2D2 TMC5 TMEM169 TMEM74B TMEM81 TMEM86B TMEM97 TMPRSS9 TNNI3 TOGARAM2 TRMT9B TSC22D4 TSLIG3A TSPEAR TTYH2 TXLNB VASH1 VWA5B2 WBP2NL WDR49 ZBED2 ZBTB42 ZBTB45 ZBTB48 ZC3HAV1 ZDHHC14 ZFP41 ZNF100 ZNF117 ZNF138 ZNF341 ZNF395 ZNF488 ZNF493 ZNF570 ZSWIM5
